Paper: PMC3723150
Source: Rummagene, which extracts columns of genes from supplementary tables. Genes are given as human symbols even where the study used another organism, and not in the table's order.

Column: IJG2013-383024.nxml--Gene_name
Caption: scanning for common target sites predicted by miRanda and TargetScan provided only 48 targets (**Table 3**)  Common microRNA target sites for various genes predicted using miRanda and TargetScanBADBCL2BCL2L1CASP3CCSCYCSMAP2K3p53SLC1A2TNF
Genes (33): ALS2, APAF1, BAD, BAX, BCL2, BCL2L1, BID, CASP1, CASP3, CASP9, CAT, CCS, CYCS, DAXX, DERL1, GPX1, GRIA1, MAP2K3, MAP2K6, MAP3K5, MAPK14, NEFH, NEFL, NEFM, NOS1, PRPH, RAB5A, RAC1, SLC1A2, SOD2, TNF, TNFRSF1A, TOMM40

Column: IJG2013-383024.nxml--Gene
Genes (9): BAD, BCL2, BCL2L1, CASP3, CCS, CYCS, MAP2K3, SLC1A2, TNF
